Paper: PMC12741814
Gene lists read by software from the paper's tables and supplementary files (Rummagene). Names were converted to human gene symbols, whatever the organism studied; row order is not kept.

Column: VB-25-0015.nxml-Table_1-Canonical_flow_response_genes
Genes (6): KLF2, KLF4, NOS3, PTGS2, SMAD6, SMAD7

Column: VB-25-0015.nxml-Table_1-Go_bp_response_to_fluid_shear_stress
Genes (32): ABCA1, ACE, AKT1, ASS1, CITED2, CSF2, HAS2, HDAC3, KLF2, KLF4, MAP2K5, MAPK7, MEF2C, MMP2, MTSS1, NFE2L2, NOS3, P2RX4, P2RX7, PDGFRB, PKD1, PKD2, PLEC, PTGS2, PTK2B, SMAD6, SMAD7, SOCS5, SRC, SREBF2, TFPI2, TGFB3

Column: VB-25-0015.nxml-Table_1-Notch-dependent_genes
Genes (7): DLL4, HES1, HEY1, HEY2, JAG1, JAG2, SOX17

Column: VB-25-0015.nxml-Table_1-Upregulated_by_flow_top_50; VB-25-0015.nxml-Table_3-Flow_up
Genes (50): AKAP12, ATP6V0E1, CAP1, CD151, CD59, CRIP2, DSTN, ENG, FTH1, FTL, GCLM, HECW2, HHIP, HYAL2, ID1, ID3, IL33R, IL6ST, JAK1, LIPG, MALL, MGST1, MMP1, MYL6, NHERF2, NQO1, NRCAM, PODXL, POMP, PRDX1, PTGR1, RBM3, SBDS, SEC61G, SERPINE1, SGK1, SH3BGRL3, SLC38A2, SLC3A2, SLC7A11, SMAD6, SMAD9, SORBS2, SPAG9, SPARC, SRGN, TALDO1, TPM4, TXN, TXNRD1

Column: VB-25-0015.nxml-Table_1-Upregulated_by_pressure_top_50; VB-25-0015.nxml-Table_3-Pressure_up
Genes (50): ALDH2, ARL4A, ATP8B1, CALCRL, CAV1, CAVIN2, CLEC14A, DNAJB4, EFNB2, ELK3, FBN1, FLRT2, FOXP1, FRY, FTH1, GASK1B, GIMAP4, GIMAP7, GIPC2, H3-3A, HSPB1, IGFBP4, ITM2B, KCTD12, LDB2, LIMS1, LTA4H, MARCKSL1, MDK, MTUS1, MYH10, NFIB, NXN, PPP1R16B, PRCP, PRICKLE1, RDX, RUNX1T1, SGIP1, SLC40A1, SOX18, ST6GAL1, ST6GALNAC3, STMN1, SYNE2, TFPI, TSPAN18, VAMP5, WSB1, ZNF608

Column: VB-25-0015.nxml-Table_1-Downregulated_by_pressure_top_50; VB-25-0015.nxml-Table_3-Pressure_down
Genes (48): ADK, AKAP12, ANXA1, BZW1, CAP1, CCND1, EHD4, EMP1, ESM1, FOSL1, GCLM, HMGA2, HNRNPAB, HSPA5, INSYN2B, LIPG, MMP1, MYADM, NAV3, NRCAM, PAPSS2, PKIA, PLAUR, PMP22, PNP, PODXL, PPP1R15A, PRKCA, PRSS3, PSMD14, RBM3, RPL22L1, SEC61G, SERPINE1, SH3KBP1, SLC26A2, SLC3A2, SRGN, SRXN1, TNFRSF12A, TPM3, TPM4, TUBA1B, TUBA1C, TUBB4B, TUBB6, TXN, TXNRD1

Column: VB-25-0015.nxml-Table_1-GSEA_Hallmark_V2
Genes (58): AIMP2, BYSL, CBX3, CDK4, DCTPP1, DDX18, DUSP2, EXOSC5, FARSA, FASTKD4, GNL3, GRWD1, HK2, HSPD1, HSPE1, IMP4, IPO4, LAS1L, MAP3K6, MCM4, MCM5, MPHOSPH10, MRTO4, MYBBP1A, MYC, NDUFAF4, NIP7, NOC4L, NOLC1, NOP16, NOP2, NOP56, NPM1, PA2G4, PES1, PHB1, PLK1, PLK4, PPAN, PPRC1, PRMT3, PUS1, RABEPK, RCL1, RRP12, RRP9, SLC19A1, SLC29A2, SORD, SRM, SUPV3L1, TCOF1, TFB2M, TMEM97, UNG, UTP20, WDR43, WDR74

Column: VB-25-0015.nxml-Table_3-Flow_down
Genes (48): APBB2, ARHGEF28, CAV1, CAVIN2, CLDN5, DIPK2B, DOCK4, DYSF, EFEMP1, FABP5, FBXL7, FHL2, FLRT2, GIMAP4, HNRNPA1, HOMER3, ICAM2, IER3, IFI16, JUP, LAMA4, LOXL2, LXN, MAGI1, MARCKS, MTUS1, MYO1B, NFAT5, NFIB, NLGN1, NPM1, PDLIM1, PHLDB2, PTMA, RHOJ, SGIP1, SMAD1, ST6GAL1, STMN1, SYT1, TFPI, TGM2, TMSB4X, TSPAN5, UTRN, VAMP5, WSB1, ZNF521
